Gene lists read by software from the paper's tables and supplementary files (Rummagene). Names were converted to human gene symbols, whatever the organism studied; row order is not kept.

Genes (12): ARHGEF11, COPS5, INCENP, MAF, MEF2D, RBM8A, SNF8, TAF9B, VIRMA, VPS25, WNT4, ZNF726
Column: 2345.nxml--Human_Ortholog
Caption: We subdivided the candidates into six groups (**Table 1**)  Candidates identified from the RNAi screen control egg production and ovary morphology—KIAA1429RBM8AEZH1/EZH2MAFMEF2DZNF726PHF10/BAF45ATAF9BSNF8VPS25RASPDZ-RHOGEFFZD1-10WNT4COPS5INCENP-

Paper: PMC6027894
